Paper: PMC8808995
Gene lists read by software from the paper's tables and supplementary files (Rummagene). Names were converted to human gene symbols, whatever the organism studied; row order is not kept.

Column: 12974_2022_2383_MOESM1_ESM.xlsx-Table_S2-Primary_Antigen
Caption: SD 86.0 ± 2.5 years, sex 4M/3F and AD (n = 7, 76.7 ± **1**)  Additional File 1: Table S1. Demographic and neuropathological characteristics of study subjects. Description: Abbreviations: ADNC = AD neuropathological changes; APOE = Apolipoprotein E genotype; CAA = cerebral amyloid angiopathy; CVD = cerebrovascular disease; F = female; LBD = Lewy body disease; M = male; NA = Not available/applicable; NOS = not otherwise specified; NP Dx = neuropathological diagnosis. Table S2. Primary and secondary antibodies used in this study and sequence of immunohistochemistry cycles. Description: Note: GFAP and DAPI detection are needed in all the cycles to guarantee an adequate alignment of the images. Abbreviations: AF488 = AlexaFluor 488; Cy = cyanine; Dk = donkey; Gt = goat; Ms = mouse; Rb = rabbit. All secondary antibodies were purchased from Jackson ImmunoResearch Labs, West Grove, PA. Table S3. Results of mixed effects regression models. Description: Results of mixed effects regression models with diagnosis (CTRL vs. AD) or state (homeostatic vs. intermediate vs. reactive) as a fixed effect, respectively, and subject ID as random effect in both cases, are reported. Table S4. Model performance statistics for CTRL vs. AD binary classifiers. Description: Model performance statistics for the binary classification task of CTRL vs. AD for both the gradient boosting machine (GBM) and the convolutional neural network (CNN) machine learning models are reported. For all heuristics except for AUC and AUCPR (which are not threshold-dependent), the threshold was chosen by maximizing the accuracy. 95% confidence intervals were estimated by bootstrapping the hold-out test set across 500 iterations. Table S5. Results of Bayesian hyperparameter optimization. Description: The final hyperparameters determined by the Optuna hyperparameter tuning framework are reported. The Optuna optimizer maximized the out-of-sample area under the receiver operating characteristic (ROC) curve (AUC), which in turn was determined by 3-fold cross-validation for each trial
Genes (12): TSPO ALDH1L1 GFAP CHI3L1 FTL SLC1A2 AIF1 VIM TMEM119 SLC1A3 CD68 PHF1

Column: 12974_2022_2383_MOESM1_ESM.xlsx-Table_S3-Marker
Genes (9): TMEM119 FTL CD68 TSPO SLC1A2 GFAP SLC1A3 CHI3L1 VIM
